Paper: PMC13502289
Source: Rummagene, which extracts columns of genes from supplementary tables. Genes are given as human symbols even where the study used another organism, and not in the table's order.

Column: v1.xml-Table_3-Unnamed_0
Genes (9): IL15, LIF, IL37, IL7, LBP, IL1B, IL27, CXCL8, IL5
